Source: Rummagene, which extracts columns of genes from supplementary tables. Genes are given as human symbols even where the study used another organism, and not in the table's order.

Genes (25): SLC9B1 AOC3 TRAPPC12 DHX30 KLK4 ANKRD11 COLEC12 SMAD9 PANX1 FERMT3 SLC12A7 MOB4 TAFA5 HMGXB4 PLA2G5 RABL2A PPM1H PTK2B AFAP1 SLC25A13 HILPDA MYO1F KCNA2 NR2F2 SPATA2
Column: 13148_2024_Article_1751.nxml-Table_2-Unnamed_6

Paper: PMC11451087
